Paper: PMC6846359
Source: Rummagene, which extracts columns of genes from supplementary tables. Genes are given as human symbols even where the study used another organism, and not in the table's order.

Column: v1.xml-Table_2-Gene_Symbol
Genes (54): ACYP2 ADAM20 AKR1C2 ANXA4 B3GNT4 CASP4 CCT3 CHRNA3 CLTA EIF3F EIF5 ENSA ESD FADD FAS FCGR2A GMDS GNL3 GTPBP4 HBP1 HMGN1 HNRNPDL IK IKBKG IL13RA1 LAMTOR2 LARP7 LSM7 MMD N4BP1 NACA NARF PAK4 PCM1 PDGFRB PER1 PLEKHG6 PSMB10 PSMD8 RAB5A REXO2 SEMA4G SERPINB3 SRI SRSF8 STARD8 SUB1 TBCB TPGS2 TRAF3IP2 UBE2I UTP3 VPS13D VWA5A
